Gene lists read by software from the paper's tables and supplementary files (Rummagene). Names were converted to human gene symbols, whatever the organism studied; row order is not kept.

Genes (9): CCL2 CHI3L1 CX3CL1 GPNMB HMGB1 IL10 IL15 IL4 IL6
Column: CAR-19-16.nxml--Unnamed_0
Caption: **1**  Direction of changes in the concentrations of proinflammatory proteins in patients with dementiaIL-1βIL-6TNF-αCCL2CX3CL1IL-15IL-4IL-10CXCL-12sTREM2YKL-40HMGB1GPNMB

Paper: PMC9127729
